Paper: PMC8480984 (part 2 of 7)
Gene lists read by software from the paper's tables and supplementary files (Rummagene). Names were converted to human gene symbols, whatever the organism studied; row order is not kept.

Column: elife-68457-fig4-data1.xlsx-Unique_genes_Imoonglia-Macrophage_New
Caption: co-expression of both macrophage and SGC markers in the Imoonglia cluster (Figure 4C and **Figure 4—source data 1**)  Source files for scRNAseq analysis, flow cytometry additional experiments
Genes (1965): ABCA1, ABCA9, ABCB4, ABCC3, ABCD1, ABCD2, ABHD12, ABHD15, ABI1, ABI3, ABRACL, ACAP1, ACCS, ACER3, ACOD1, ACOX3, ACP2, ACP5, ACSL1, ACSL4, ACSL5, ACTB, ACTR2, ACTR3, ACVRL1, ADA, ADAM15, ADAM19, ADAM33, ADAM8, ADAP2, ADAR, ADCY7, ADGRE1, ADGRG5, ADORA2B, ADORA3, ADRB1, ADRB2, ADSS1, AFP, AFTPH, AGO4, AGPS, AIF1, AIM2, AK2, AKAP10, AKAP13, AKNA, AKR1B10, ALAS1, ALAS2, ALDH16A1, ALDH1B1, ALG8, ALOX15, ALOX5, ALOX5AP, ALPK1, AMBP, AMZ1, ANAPC15, ANG, ANK1, ANKFY1, ANKLE1, ANKRD13A, ANKRD44, ANXA3, AOAH, AP1B1, AP1G2, AP1S2, AP1S3, AP2A2, AP5B1, APAF1, APBB1IP, APOBEC1, APOBR, APOC2, APOC4, ARAP3, AREG, ARF6, ARG1, ARG2, ARHGAP11A, ARHGAP15, ARHGAP17, ARHGAP18, ARHGAP19, ARHGAP22, ARHGAP25, ARHGAP27, ARHGAP30, ARHGAP4, ARHGAP45, ARHGAP9, ARHGDIB, ARHGEF2, ARHGEF3, ARHGEF39, ARHGEF6, ARID3A, ARID3B, ARID5A, ARL10, ARL11, ARL4C, ARL5C, ARMC3, ARMC7, ARPC2, ARPC3, ARPC4, ARPC5, ARRB2, ARRDC1, ARRDC3, ARRDC4, ASAH1, ASB10, ASCL2, ASF1B, ASGR2, ASNSD1, ASPM, ATAD2, ATF3, ATF6, ATMIN, ATOX1, ATP13A2, ATP1A3, ATP1B4, ATP2A1, ATP2B1, ATP6AP2, ATP6V0A1, ATP6V0B, ATP6V0C, ATP6V0D2, ATP6V1B2, ATP7A, ATP8B4, ATXN3, ATXN7L1, AUNIP, AURKA, AURKB, AXL, B2M, B3GALNT1, B3GALT4, B3GNT7, B3GNT8, B4GALNT1, B4GALT1, B4GALT5, B4GALT6, BANK1, BARD1, BASP1, BATF, BATF2, BATF3, BAZ1A, BBC3, BCL10, BCL11A, BCL11B, BCL2L11, BCL2L14, BCL3, BCO2, BEND6, BID, BIN1, BIN2, BIRC3, BIRC5, BLNK, BLVRA, BLVRB, BMF, BMP2, BMP2K, BORA, BRCA1, BRIP1, BRMS1, BST1, BST2, BTBD19, BTG1, BTK, BTLA, BTNL2, BUB1, BUB1B, C1QA, C1QB, C1QC, C1RL, C3AR1, C5AR1, C5AR2, CABLES1, CACNA1D, CACNA1F, CACNA1S, CALHM6, CAMK1, CAMK1D, CAMKK1, CAP1, CAPN3, CAPZA1, CAPZA2, CAPZB, CARD11, CARD6, CARD9, CASP1, CASP3, CASP8, CASS4, CBFA2T3, CBL, CCDC12, CCDC125, CCDC134, CCDC69, CCDC86, CCDC88B, CCDC93, CCL17, CCL2, CCL22, CCL24, CCL3, CCL4, CCL5, CCL7, CCL8, CCNA2, CCNB1, CCNB2, CCNE1, CCNE2, CCNF, CCR1, CCR2, CCR5, CCR7, CCR9, CCRL2, CCSAP, CD101, CD14, CD160, CD163, CD180, CD2, CD200R1, CD22, CD226, CD24, CD244, CD247, CD274, CD28, CD300A, CD300C, CD300E, CD300LB, CD300LD, CD300LF, CD33, CD36, CD37, CD38, CD3D, CD3E, CD3G, CD4, CD40, CD40LG, CD48, CD5, CD52, CD53, CD6, CD68, CD69, CD7, CD72, CD74, CD79A, CD79B, CD80, CD83, CD84, CD86, CD8A, CD8B, CD93, CD96, CDC20, CDC25C, CDC42, CDC42SE2, CDC45, CDC6, CDCA2, CDCA3, CDCA5, CDCA7, CDCA7L, CDCA8, CDK1, CDK2, CDKN3, CDS1, CDT1, CEBPA, CEBPB, CENPA, CENPE, CENPF, CENPH, CENPI, CENPK, CENPL, CENPM, CENPN, CENPP, CENPU, CENPW, CEP152, CEP192, CEP43, CEP55, CEPT1, CERK, CERS6, CFB, CFP, CGAS, CHAF1A, CHAF1B, CHEK1, CHEK2, CHN2, CHST7, CHTF18, CIAO2A, CIITA, CIT, CITED2, CKAP2, CKAP2L, CKLF, CKS1B, CKS2, CLCN5, CLEC10A, CLEC12A, CLEC2D, CLEC4D, CLEC4E, CLEC4G, CLEC5A, CLEC6A, CLEC7A, CLEC9A, CLIC1, CLINT1, CLN6, CLSPN, CLTA, CLTC, CMA1, CMKLR1, CMPK1, CMTM3, CMTM6, CMTM7, CNDP2, CNPY3, CNR2, COA4, COA5, COLGALT1, COMMD8, CORO1A, CORO1B, CORO1C, CORO2A, CORO7, COTL1, COX6A2, CPA3, CPSF4, CRACR2B, CREB3L3, CREG1, CREG2, CRLF2, CRLF3, CRYBA4, CRYL1, CSF1R, CSF2, CSF2RA, CSF2RB, CSF3R, CSK, CSRNP1, CSRP3, CST3, CST7, CSTB, CTC1, CTDP1, CTSA, CTSB, CTSC, CTSD, CTSE, CTSG, CTSH, CTSS, CTSW, CTSZ, CX3CR1, CXCL13, CXCL16, CXCL2, CXCL3, CXCL9, CXCR3, CXCR4, CXCR6, CYB5R1, CYB5R4, CYBA, CYBB, CYP11A1, CYP27A1, CYP2R1, CYP8B1, CYRIA, CYRIB, CYSLTR1, CYTH4, CYTIP, DAB2, DAGLB, DAPP1, DBF4, DCK, DCLRE1C, DCP2, DCXR, DDI2, DDX11, DDX19B, DDX28, DDX31, DDX39A, DDX4, DDX43, DDX60, DEF6, DENND1A, DENND1C, DENND2C, DENND2D, DENND4B, DEPDC1, DERA, DGKD, DGKZ, DHRS3, DHX34, DHX58, DISC1, DKKL1, DLGAP5, DMAC1, DNA2, DNAAF3, DNAJB13, DNAJB14, DNAJC13, DNAJC15, DNAJC2, DNASE1L1, DNASE1L3, DNASE2, DND1, DNMT1, DNPH1, DNTT, DOCK10, DOCK11, DOCK2, DOCK8, DOK1, DOK2, DOK3, DONSON, DOP1B, DPEP2, DPP4, DPPA3, DR1, DRAM1, DRAM2, DSCC1, DSE, DTL, DTX3L, DUSP1, DUSP2, DUSP22, DUSP5, DYNLT2B, DYRK2, E2F1, E2F2, E2F8, EBI3, ECE2, ECT2, EDEM1, EED, EEF2K, EFCAB11, EFHD2, EHBP1L1, EHD4, EIF2AK2, EIF4EBP1, EIF4EBP2, ELANE, ELF1, ELF4, ELK3, ELMO1, ELOA, EMB, EME1, EMILIN2, ENGASE, ENO3, ENOX2, ENTPD1, ENTPD6, ENTPD7, EPN1, EPOR, EPS15, EPS8, EPSTI1, ERCC6L, ERI1, ERLIN1, ERMAP, ERO1B, ERP29, ESCO2, ESPL1, ETHE1, ETV3, ETV5, ETV6, EVI2A, EVI2B, EVL, EXO1, EXOC6, EZH2, F10, F13A1, F2RL2, F5, FAM107B, FAM110A, FAM111A, FAM117B, FAM187B, FAM217B, FAM78A, FANCA, FANCD2, FANCL, FAT3, FAU, FBL, FBLIM1, FBXO48, FBXO5, FBXW4, FCER1A, FCER1G, FCGR1A, FCGR2B, FCGRT, FCHO1, FCHSD2, FCMR, FCRL1, FCRLA, FCRLB, FEM1C, FEN1, FERMT3, FES, FFAR2, FFAR4, FGD2, FGD3, FGL2, FGR, FIGNL1, FKBP15, FKBP5, FLCN, FLI1, FLT3, FMN1, FMNL1, FMNL3, FN1, FNBP1, FNDC7, FOLR2, FOSL2, FOXM1, FOXRED2, FPR1, FPR2, FRMD4B, FRRS1, FSD2, FTH1, FUCA2, FURIN, FUT4, FUT7, FXYD5, FYB1, GAB2, GAB3, GADD45B, GALC, GALK2, GALNS, GALNT12, GALNT4, GALNT9, GAPT, GAS6, GATA1, GATA3, GBA1, GBP5, GCH1, GCNT1, GCSAM, GDA, GDF15, GDF3, GDF9, GDI2, GDPD3, GEMIN6, GFER, GFI1, GFI1B, GIMAP7, GINS1, GINS2, GIT2, GLA, GLB1, GLIPR1, GLRX, GLTP, GM2A, GMFG, GMIP, GMNN, GMPR, GNA13, GNA15, GNAI2, GNG10, GNG2, GNGT2, GNPDA1, GNS, GOLM1, GOT1, GP9, GPATCH3, GPR132, GPR141, GPR146, GPR150, GPR157, GPR160, GPR171, GPR174, GPR18, GPR183, GPR33, GPR34, GPR35, GPR65, GPR68, GPR82, GPR84, GPSM3, GPX1, GRAP, GRAP2, GRB2, GRK2, GRK3, GRN, GSDMD, GSG1, GSR, GTSE1, GUCA1A, GUSB, GXYLT1, GYPA, GZMB, H1-3, H1-4, H1-5, H2AC20, H2AC8, H2AX, H2AZ1, H2BC11, H3-3B, H4C14, H4C16, H4C9, HAAO, HACD4, HASPIN, HAUS3, HAUS4, HAVCR1, HAVCR2, HCAR2, HCK, HCLS1, HCST, HDAC9, HEATR5A, HEBP1, HECA, HELLS, HEMGN, HEPACAM2, HERC4, HESX1, HEXA, HEXB, HFE, HGF, HHEX, HIVEP2, HIVEP3, HK2, HK3, HLCS, HLX, HMGB2, HMGCL, HMMR, HMOX1, HMOX2, HOOK2, HP, HPCAL1, HPGD, HPGDS, HPN, HPRT1, HPS1, HPS3, HPS4, HPSE, HRH1, HRH2, HS1BP3, HS3ST3A1, HSPA8, HTATIP2, HTR7, HVCN1, HYLS1, ICAM1, ICAM4, ICOS, ICOSLG, ID2, IDUA, IER3, IER5, IFI30, IFNAR1, IFNAR2, IFNG, IFNGR1, IFNGR2, IGF1, IGSF6, IGSF9, IKBKB, IKBKE, IKZF1, IKZF3, IL10, IL10RA, IL10RB, IL12A, IL12B, IL12RB2, IL13RA1, IL15, IL16, IL17RA, IL18BP, IL18R1, IL18RAP, IL1A, IL1B, IL1R2, IL1RN, IL21R, IL27, IL2RB, IL2RG, IL33R, IL3RA, IL4, IL4I1, IL4R, IL6R, IL7R, ILDR1, IMP4, IMPA2, INCENP, INPP5D, INTS12, INTS6L, IPCEF1, IPMK, IQGAP2, IQGAP3, IRAG2, IRAK2, IRAK3, IRAK4, IRF2, IRF2BP2, IRF4, IRF5, IRF7, IRF8, IRF9, ISG20, ISY1, ITGA4, ITGA9, ITGAL, ITGAM, ITGAX, ITGB2, ITGB5, ITGB7, ITK, ITPR2, ITPRIPL1, IZUMO1R, JADE2, JAK3, JAML, JARID2, JDP2, JPT1, KCNAB2, KCNE3, KCNG2, KCNK12, KCNK13, KCNK6, KCTD12, KDM2B, KDM7A, KEL, KIF11, KIF14, KIF15, KIF20A, KIF20B, KIF21B, KIF22, KIF23, KIF2C, KIF4A, KIFC1, KLC4, KLF1, KLF3, KLF6, KLHL6, KLK1, KLRC1, KLRC2, KLRD1, KLRG1, KLRK1, KMO, KNL1, KNSTRN, KPNA2, KPNA4, KYNU, LACC1, LACTB, LAD1, LAIR1, LAMTOR4, LAPTM5, LAT, LAT2, LBR, LBX2, LCK, LCP1, LCP2, LDLRAD4, LDLRAP1, LFNG, LGALS3, LGALS3BP, LGALS9, LGMN, LIG1, LILRA5, LILRA6, LILRB4, LIMD2, LIN9, LIPA, LMAN2, LMNB1, LMO2, LPAR6, LPCAT2, LPGAT1, LPIN2, LPXN, LRCH1, LRCH4, LRR1, LRRC25, LRRFIP1, LRRK1, LSM11, LSP1, LSR, LST1, LTA, LTB, LTB4R, LTC4S, LY6D, LY6E, LY86, LY9, LY96, LYL1, LYN, LYRM9, LYSET, LYVE1, LYZL4, M1AP, MACROH2A1, MAD2L1, MADD, MAF, MAFB, MALT1, MAN1C1, MAN2A1, MAN2B1, MANBA, MAP3K1, MAP3K14, MAP3K15, MAP3K5, MAP3K8, MAP3K9, MAP4K1, MAPK14, MAPKAPK2, MAPKAPK3, MARCKSL1, MARCO, MARVELD2, MAST3, MATK, MBNL1, MBNL3, MCEMP1, MCL1, MCM10, MCM2, MCM3, MCM5, MCM6, MCPH1, MCTP1, MCUB, MDGA1, ME2, MED11, MEF2A, MEF2C, MEFV, MELK, METRNL, MFNG, MFSD1, MFSD11, MFSD12, MGAT4A, MGAT5, MIA2, MID1, MILR1, MIS18A, MIS18BP1, MITF, MKI67, MKNK1, MKNK2, MKRN1, MLKL, MLXIP, MMP12, MMP13, MMP25, MMP9, MMS22L, MNDA, MOB1A, MOB3A, MOB3C, MOGS, MORC3, MPEG1, MPO, MPP1, MRC1, MROH1, MRTFA, MS4A1, MS4A14, MS4A2, MS4A3, MS4A4A, MS4A7, MSN, MSR1, MSRB1, MTA3, MTR, MTSS1, MX1, MXD1, MXD3, MYADM, MYB, MYBL2, MYCL, MYD88, MYL10, MYL2, MYO1F, MYO1G, MYO5A, MYO7A, MYOF, MYOM1, MYOZ1, MZB1, N4BP1, N4BP2L1, NAAA, NABP1, NAGA, NAGPA, NANOS1, NANS, NAPSA, NBEAL2, NCAPG, NCAPG2, NCAPH, NCCRP1, NCF1, NCF2, NCF4, NCKAP1L, NCKIPSD, NCOA3, NCR1, NDC80, NDST2, NECAP2, NECTIN4, NEIL3, NEK2, NEU1, NEURL2, NEURL3, NFAM1, NFATC1, NFATC2, NFE2, NFE2L2, NFIL3, NFKB1, NFKB2, NFKBIA, NFKBID, NFKBIE, NFKBIZ, NFXL1, NHLRC3, NINJ1, NIPA2, NKG7, NLRC3, NLRC4, NLRC5, NLRP3, NMD3, NME4, NMRAL1, NMT1, NOC2L, NOCT, NOD2, NPC2, NPL, NR0B2, NR1I3, NR2F6, NR4A3, NRG2, NRG4, NRM, NRP1, NRROS, NSA2, NSL1, NT5DC2, NTPCR, NUAK2, NUBP1, NUCB2, NUF2, NUFIP1, NUP210, NUP58, NUSAP1, OAS2, OAS3, OASL, OCEL1, OCSTAMP, OGFR, OGFRL1, OIP5, OLR1, OPHN1, ORAI1, ORAI2, ORC1, OSBPL11, OSBPL8, OSM, OSTF1, OTOF, OTULIN, OTULINL, P2RX4, P2RX7, P2RY10, P2RY12, P2RY13, P2RY6, PACC1, PADI2, PAFAH1B3, PAK1, PALB2, PALD1, PAOX, PAQR9, PARP1, PARP11, PARP2, PARP8, PARPBP, PARVB, PARVG, PBK, PCTP, PDCD1, PDCD1LG2, PDCD2L, PDE3B, PDE4A, PDE4B, PDGFB, PDXK, PDZK1IP1, PEAK1, PEPD, PF4, PFKFB3, PFKFB4, PFN1, PGAP6, PGLYRP2, PHKA2, PHLDB3, PIANP, PICALM, PID1, PIDD1, PIF1, PIGZ, PIK3AP1, PIK3CB, PIK3CD, PIK3CG, PIK3R5, PIK3R6, PILRA, PIM1, PIMREG, PIP4K2A, PIP5K1C, PISD, PITPNA, PIWIL2, PKD1L2, PKIB, PKMYT1, PKN1, PKP3, PLA2G15, PLA2G2D, PLA2G4A, PLA2G7, PLAC8, PLAGL2, PLAU, PLAUR, PLBD1, PLCB2, PLCG2, PLCL2, PLD4, PLEK, PLEKHA2, PLEKHB2, PLEKHF2, PLEKHM1, PLEKHM3, PLEKHN1, PLEKHO1, PLEKHO2, PLIN2, PLK1, PLK3, PLK4, PLTP, PLXNA4, PLXNB2, PLXNC1, PMAIP1, PML, PNP, PNPLA1, PNPLA7, PNPO, PODNL1, POLA1, POLD4, POLR3C, PON3, POU2F2, PPARG, PPBP, PPCDC, PPFIA4, PPM1H, PPP1R18, PPP1R21, PPP1R3D, PPP4C, PPP6R1, PPT1, PPT2, PRC1, PRCP, PRDM1, PREX1, PRIMPOL, PRKCB, PRKCD, PRKCH, PRR11, PRR13, PRR5L, PRSS57, PRTN3, PRUNE2, PRXL2B, PSAP, PSD4, PSEN2, PSMA8, PSMB8, PSMB9, PSME1, PSTPIP1, PSTPIP2, PTAFR, PTBP3, PTCHD1, PTGER4, PTGS1, PTGS2, PTK2B, PTPN1, PTPN18, PTPN22, PTPN6, PTPN7, PTPRC, PTPRCAP, PTPRE, PTPRJ, PTPRO, PYCARD, PYHIN1, PYROXD2, R3HCC1L, RAB11FIP1, RAB11FIP5, RAB20, RAB27A, RAB29, RAB32, RAB3IL1, RAB43, RAB44, RAB8B, RAC2, RAC3, RACGAP1, RACK1, RAD51, RAD51AP1, RAD54L, RALB, RAMP1, RAP1B, RAP1GAP2, RAP2B, RAP2C, RAPSN, RASA4, RASAL3, RASGEF1B, RASGRP1, RASGRP3, RASGRP4, RASSF2, RASSF4, RASSF5, RB1, RBBP8, RBFA, RBKS, RBL1, RBM3, RBM38, RBM47, RBPJ, RCBTB2, RCSD1, REEP4, REL, RELT, RENBP, REPS2, RFC2, RFC4, RFC5, RFFL, RFTN1, RGS1, RGS10, RGS14, RGS18, RGS19, RGS2, RHAG, RHD, RHOBTB1, RHOG, RHOH, RHOV, RIN2, RIN3, RINL, RIPK1, RIPK3, RMI1, RMI2, RNASE12, RNASE4, RNASE6, RNASEL, RNF114, RNF130, RNF141, RNF149, RNF150, RNF169, RNF180, RNF19B, RNF213, RNPEP, ROGDI, RPL10, RPL10A, RPL10L, RPL11, RPL12, RPL17, RPL18A, RPL22, RPL23, RPL26, RPL27, RPL27A, RPL29, RPL32, RPL34, RPL35, RPL35A, RPL36, RPL36AL, RPL37, RPL37A, RPL39, RPL39L, RPL6, RPLP2, RPS11, RPS12, RPS13, RPS14, RPS15A, RPS16, RPS18, RPS19, RPS20, RPS23, RPS24, RPS25, RPS27, RPS27A, RPS28, RPS29, RPS3, RPS4X, RPS5, RPS6, RPS6KA1, RPS7, RPS9, RPUSD4, RRBP1, RREB1, RRM1, RRM2, RTCB, RTL5, RTP4, RUNX1, RUNX3, RYR1, S1PR2, SAMD1, SAMD3, SAMHD1, SAMSN1, SAP30, SAPCD2, SASH3, SASS6, SBNO2, SCAMP2, SCIMP, SCPEP1, SDCBP, SDF2L1, SELENOP, SELL, SELPLG, SEMA4A, SEMA4D, SERINC3, SERP1, SERPINB10, SERPINB8, SERPINE1, SESN1, SFMBT1, SFT2D1, SFT2D2, SGK3, SGO1, SGO2, SGPL1, SGPP1, SGSH, SH2B2, SH2B3, SH2D1A, SH2D2A, SH3BGRL3, SH3BP1, SH3BP2, SH3GLB1, SH3TC1, SHCBP1, SHISA5, SHKBP1, SHMT1, SHQ1, SIAH2, SIGLEC1, SINHCAF, SIPA1, SIRPA, SIT1, SKA1, SKA3, SKAP1, SKAP2, SKIL, SKP2, SLA, SLA2, SLAMF1, SLAMF6, SLAMF7, SLAMF8, SLAMF9, SLBP, SLC11A1, SLC12A6, SLC12A9, SLC13A2, SLC13A3, SLC14A1, SLC15A2, SLC15A3, SLC15A4, SLC16A10, SLC16A13, SLC16A3, SLC16A6, SLC16A7, SLC17A9, SLC25A37, SLC25A43, SLC25A45, SLC26A11, SLC28A2, SLC29A3, SLC2A6, SLC2A9, SLC35C1, SLC35H1, SLC36A1, SLC37A1, SLC37A2, SLC38A1, SLC38A12, SLC38A6, SLC38A7, SLC39A11, SLC39A4, SLC40A1, SLC41A2, SLC43A2, SLC45A4, SLC46A3, SLC4A1, SLC4A7, SLC66A1, SLC6A6, SLC7A13, SLC7A7, SLC7A8, SLC8A1, SLC9A4, SLC9A7, SLC9A9, SLCO2B1, SLFN5, SLPI, SLX4IP, SMAD7, SMAGP, SMAP2, SMARCD2, SMC2, SMC4, SMIM24, SMIM3, SMPDL3B, SNAP23, SNAP29, SNRNP25, SNRPB2, SNX2, SNX20, SNX24, SNX29, SNX30, SNX5, SNX8, SNX9, SOAT2, SORL1, SOWAHC, SP100, SP110, SP140, SPAG5, SPC24, SPC25, SPDL1, SPI1, SPIB, SPIC, SPINT1, SPN, SPNS3, SPPL2A, SPSB1, SPTLC2, SQOR, SRGAP2, SRGN, SSH2, ST3GAL1, ST3GAL6, ST6GALNAC4, ST8SIA1, ST8SIA4, STAB1, STAMBPL1, STAP1, STARD8, STAT1, STAT4, STIL, STING1, STK10, STK17B, STK24, STK4, STRIP2, STXBP2, SUB1, SULT1A1, SUSD1, SUSD3, SWAP70, SYCE2, SYK, SYNGR2, SYNJ1, SYNJ2, TACC3, TAF6L, TAGAP, TAL1, TAOK3, TAP1, TARM1, TBC1D10C, TBC1D13, TBC1D14, TBC1D22A, TBC1D31, TBC1D4, TBC1D5, TBC1D8, TBC1D9, TBKBP1, TBX21, TBXAS1, TCF19, TCIRG1, TCOF1, TENT2, TENT5A, TENT5C, TEP1, TES, TESPA1, TFE3, TFEC, TGFB1, TGFBR1, TGFBR2, TGIF1, TGM1, THBS1, THEMIS2, TICAM2, TICRR, TIFA, TIFAB, TIMD4, TIPE2, TJP3, TK1, TLCD2, TLN1, TLR1, TLR2, TLR4, TLR5, TLR6, TLR7, TLR8, TM4SF5, TM6SF1, TMC8, TMCC1, TMCC3, TMED5, TMEM106A, TMEM119, TMEM123, TMEM141, TMEM144, TMEM150B, TMEM156, TMEM170B, TMEM171, TMEM176A, TMEM176B, TMEM221, TMEM229B, TMEM243, TMEM37, TMEM52, TMEM71, TMEM86A, TMOD1, TMPPE, TMPRSS4, TMSB4X, TNF, TNFAIP2, TNFAIP3, TNFAIP8, TNFRSF11A, TNFRSF13B, TNFRSF13C, TNFRSF14, TNFRSF17, TNFRSF18, TNFRSF1B, TNFRSF4, TNFRSF9, TNFSF13B, TNFSF14, TNFSF4, TNFSF8, TNFSF9, TNIP2, TNIP3, TNNI2, TNNT1, TNS4, TOP2A, TOR3A, TOR4A, TPCN2, TPD52, TPM3, TPP1, TPP2, TPSB2, TPST2, TPX2, TRAF1, TRAF3IP3, TRAF5, TRAFD1, TREM1, TREM2, TREML2, TREML4, TRERF1, TRIAP1, TRIM10, TRIM14, TRIM25, TRIM27, TRIM36, TRIM41, TRIM47, TRIM5, TRIM59, TRIM65, TRIP13, TROAP, TRPM2, TRPS1, TRPV2, TRPV4, TSLP, TSPAN32, TSPAN33, TSPO, TSPO2, TTC39A, TTC39B, TTC7A, TTK, TTYH3, TUBA1C, TUBA4A, TUBB6, TUBGCP5, TUFT1, TUT7, TWF2, TXNIP, TYK2, TYMS, TYROBP, UAP1L1, UBA52, UBASH3B, UBE2C, UBE2F, UBE2T, UBTD1, UCK2, UCP2, UGCG, UHRF1, ULBP1, UMPS, UNC119, UNC13D, UNC93B1, UNG, UPB1, USP15, USP18, USP3, UVRAG, VAC14, VAMP8, VASP, VAV1, VAV2, VAV3, VCAM1, VCPKMT, VDR, VILL, VIPR1, VMA22, VMP1, VPS13C, VPS18, VPS26A, VPS33A, VRK1, VRK2, VSIG4, WAS, WDFY4, WDHD1, WDR3, WDR41, WDR81, WDR89, WIPF1, WSB1, WWP1, XCL1, XCR1, XDH, XYLT2, ZAP70, ZBED4, ZBP1, ZBTB34, ZBTB7B, ZC3H12A, ZC3H12D, ZCCHC2, ZDHHC13, ZDHHC14, ZDHHC9, ZFAND5, ZFP36, ZFP36L2, ZFP90, ZMIZ2, ZMYND15, ZNF296, ZNRF2, ZRANB3, ZSWIM6, ZUP1, ZWILCH, ZYX

Column: elife-68457-fig4-data1.xlsx-Unique_genes_Imoonglia-SGC
Caption: co-expression of both macrophage and SGC markers in the Imoonglia cluster (Figure 4C and **Figure 4—source data 1**)  Source files for scRNAseq analysis, flow cytometry additional experiments
Genes (1949): AACS, AAMDC, ABAT, ABCB8, ABCB9, ABCD3, ABCG4, ABHD1, ABHD14A, ABHD17B, ABHD3, ABHD4, ABHD6, ACAA2, ACACA, ACACB, ACADL, ACADM, ACAT2, ACBD4, ACBD5, ACLY, ACOT1, ACOT11, ACOT2, ACOT6, ACOX1, ACRBP, ACSBG1, ACSL3, ACSL6, ACSS1, ACSS2, ACTR3B, ACTR6, ACVR2A, ACVR2B, ACY1, ACYP2, ADAM11, ADAM17, ADAM23, ADAM28, ADAMTS17, ADAMTS18, ADAMTS20, ADAMTS5, ADAMTS7, ADCY2, ADD3, ADGB, ADGRA3, ADGRB1, ADGRB2, ADGRB3, ADGRG1, ADGRG6, ADGRL2, ADGRL3, ADK, ADRA2C, AEBP2, AFAP1L2, AGAP1, AGBL3, AGFG2, AGGF1, AGPAT1, AGPAT3, AGPAT5, AGT, AHCY, AHI1, AHNAK2, AIF1L, AIG1, AKTIP, ALCAM, ALDH1A1, ALDH1L1, ALDH6A1, ALDOC, ALKBH8, ALPL, AMD1, AMMECR1, AMN1, AMPD3, AMPH, ANAPC16, ANGPT2, ANGPTL4, ANGPTL6, ANK3, ANKRA2, ANKRD13B, ANKRD26, ANKRD28, ANKRD46, ANKRD50, ANKRD9, ANKS1A, ANKS1B, ANLN, ANTXR1, AP4S1, APC2, APEX1, APIP, APOC1, APOE, APOO, APPBP2, APPL2, AQP3, AQP4, AQP5, ARAP2, ARC, ARFIP1, ARHGAP32, ARHGAP35, ARHGAP39, ARHGAP5, ARHGEF10, ARHGEF10L, ARHGEF16, ARHGEF19, ARHGEF26, ARHGEF28, ARHGEF4, ARHGEF40, ARHGEF9, ARL2, ARL3, ARL6IP1, ARL8A, ARMC2, ARMCX3, ARMCX6, ARNT2, ARPC1A, ARPC1B, ART3, ART4, ARVCF, ASAP2, ASB6, ASB8, ASPA, ASPNAT, ASRGL1, ASTN2, ASXL3, ATAD1, ATAT1, ATL1, ATP1A2, ATP1B1, ATP1B2, ATP6V0E2, ATP8A1, ATP8A2, ATRN, ATXN2, AUTS2, AZIN1, B3GAT1, B3GAT2, B3GNT4, B3GNT5, B3GNT6, B9D1, B9D2, BACH2, BAMBI, BBS2, BBS4, BCAN, BCAS1, BCAT1, BCHE, BCKDHB, BCL2, BCL7A, BCL9, BCORL1, BDH1, BET1, BEX4, BICD1, BLOC1S1, BLOC1S5, BMAL1, BMI1, BMP1, BMPR1A, BOLA1, BORCS5, BPGM, BPIFB4, BRI3BP, BRICD5, BRSK2, BSG, BTC, BTD, C2CD4B, C2CD4D, C4B, CAB39L, CACNG4, CADM1, CADM2, CADM4, CADPS2, CAMK2D, CAPN10, CAPN5, CAPN9, CARMIL1, CARMIL3, CARNS1, CASKIN1, CASKIN2, CASP12, CASTOR2, CAT, CATSPER3, CATSPERZ, CBARP, CBX3, CBX4, CBY1, CCDC107, CCDC122, CCDC13, CCDC157, CCDC158, CCDC159, CCDC184, CCDC60, CCSER2, CD276, CD44, CD63, CD9, CD99L2, CDC37L1, CDC42BPG, CDC42EP2, CDC42EP5, CDC42SE1, CDH1, CDH10, CDH11, CDH15, CDH19, CDH2, CDH20, CDH6, CDIP1, CDK19, CDK5, CDK6, CDKN2C, CDO1, CDRT4, CEACAM1, CELA1, CELF2, CELF5, CELSR1, CELSR2, CEP19, CEP41, CEP78, CEP85L, CEP97, CERS4, CETN2, CFAP100, CFAP210, CFAP36, CFAP70, CHADL, CHCHD10, CHCHD3, CHD5, CHD7, CHDH, CHIC1, CHKA, CHL1, CHPF, CHPT1, CHST3, CIB1, CIB2, CIDEB, CILK1, CIPC, CIRBP, CITED1, CKAP5, CKB, CKM, CLASP1, CLASP2, CLCA2, CLCA4, CLCN3, CLCN6, CLDN25, CLIP2, CLIP3, CLMN, CLN3, CLPB, CLPP, CLPTM1, CLTRN, CMTM5, CNBD2, CNKSR2, CNMD, CNN3, CNP, CNTFR, CNTN1, COASY, COBL, COL11A1, COL11A2, COL16A1, COL19A1, COL20A1, COL23A1, COL25A1, COL27A1, COL28A1, COL5A3, COL9A3, COMMD6, COPS9, COQ3, COQ7, CORO2B, COX14, COX7A1, COX7C, COXFA4, CPA2, CPE, CPEB2, CPLANE2, CPLX2, CPNE2, CPT1A, CRABP1, CREB5, CRLF1, CROT, CRPPA, CRYAB, CRYBB1, CRYM, CRYZ, CSAD, CSDC2, CSGALNACT1, CSMD1, CSMD2, CSPG5, CSTF2T, CTF1, CTNNA1, CTNNAL1, CTNNBIP1, CTNND2, CTNS, CTSO, CTTN, CTTNBP2, CTTNBP2NL, CTXN1, CUBN, CUEDC2, CUX1, CWH43, CXCL10, CXCR4, CYBRD1, CYP39A1, CYP46A1, CYP51A1, DAAM2, DAB1, DAD1, DAG1, DAGLA, DALRD3, DAND5, DARS1, DBI, DBNDD2, DCLK1, DCLK2, DCT, DDAH1, DDAH2, DDHD1, DDIT4, DDR1, DDRGK1, DDT, DENND2A, DENND5A, DEPDC7, DEPTOR, DESI1, DESI2, DGCR6, DHCR24, DHCR7, DHH, DHRS1, DHRS2, DHRS4, DIP2B, DLG4, DLG5, DLGAP1, DMD, DMWD, DNAJB12, DNAJB2, DNAJC1, DNAJC12, DNAJC19, DNAJC24, DNAJC6, DNAJC9, DNAL1, DOCK1, DOCK7, DOK6, DPF3, DPH2, DPYD, DPYSL4, DPYSL5, DSEL, DST, DTNA, DUSP18, DUSP4, DYNC2I2, DYNC2LI1, DYSF, E2F5, ECE1, ECHDC1, ECHDC2, ECHS1, ECI1, ECI2, EDIL3, EDNRB, EEIG1, EEPD1, EFCAB12, EFCAB7, EFNA2, EFR3B, EFS, EGFL8, EHBP1, EHD3, EHF, EI24, EID1, EIF1B, ELMOD3, ELOVL1, ELOVL2, ELOVL5, ELOVL6, ELP1, EMC7, EMC8, EMC9, EML5, EML6, EMP2, ENHO, ENKD1, ENOPH1, ENOX1, ENPP1, ENPP5, ENTPD2, EPDR1, EPHA5, EPHA7, EPHB1, EPHB2, EPHB3, EPHB6, EPM2A, ERBB2, ERBB3, ERCC6, ERF, ESPN, ESRRA, ETFDH, ETFRF1, ETNK1, ETV1, EVA1A, EVA1C, EVC, EVI5, EVI5L, EZR, F3, F8A1, FAAH, FABP5, FABP7, FADS1, FADS2, FADS6, FAH, FAHD2A, FAIM2, FAM107A, FAM114A1, FAM135A, FAM168A, FAM171A1, FAM171B, FAM174B, FAM184A, FAM185A, FAM216A, FAM219A, FAM222A, FAM228B, FAM229B, FAM78B, FAN1, FANCC, FANCE, FARP2, FARS2, FASN, FAT1, FBF1, FBLN2, FBLN5, FBP1, FBP2, FBRSL1, FBXL15, FBXL4, FBXL7, FBXO16, FBXO2, FBXO3, FBXO44, FBXO7, FBXW7, FDFT1, FDPS, FDXR, FERMT2, FEZ1, FGF11, FGF12, FGFBP3, FGFR1, FHDC1, FHOD3, FIBIN, FIBP, FIGN, FJX1, FKBP1A, FKBP2, FKTN, FLRT3, FLYWCH2, FMN2, FMNL2, FMO1, FNDC4, FNTA, FNTB, FOLH1, FOXD3, FOXO1, FOXO4, FRAS1, FREM2, FRMD4A, FRMD5, FRMD6, FRMD8, FSD1L, FSTL3, FUBP3, FUCA1, FUOM, FUZ, FXYD1, FXYD7, FYN, FZD3, FZD8, G6PC3, GABBR1, GABRE, GAL3ST1, GALNT16, GALNT17, GALNT6, GAMT, GAREM1, GARIN5A, GAS2L3, GAS7, GASK1A, GASK1B, GATM, GCA, GCAT, GCSH, GDE1, GDF11, GDPD1, GDPD2, GEMIN8, GET1, GFAP, GFRA2, GFRA3, GGACT, GGCT, GGT7, GID4, GIT1, GJA1, GJC3, GK5, GKAP1, GLDC, GLO1, GLT8D1, GNAI1, GNG7, GNPTAB, GNPTG, GOLGA7, GOLM2, GOLPH3, GPAM, GPC1, GPD1, GPD2, GPHN, GPM6A, GPM6B, GPNMB, GPR137, GPR137B, GPR173, GPR19, GPR37, GPR37L1, GPRC5B, GPSM2, GPT2, GRAMD1B, GRAMD2A, GRB14, GRIA2, GRIA3, GRIA4, GRID1, GRID2, GRIFIN, GRIK2, GRIK3, GRIK5, GRK4, GSAP, GSTA1, GSTA2, GSTA4, GSTK1, GSTM5, GSTO1, GSTZ1, GULP1, H1-2, H2AC25, H2BC21, H3C4, H4C11, H4C8, HACD3, HACL1, HADH, HADHB, HAGHL, HAPLN1, HAPLN4, HAUS2, HAUS7, HBEGF, HCN2, HDAC4, HDDC2, HDHD2, HDHD3, HECTD2, HEPACAM, HES5, HES7, HEXIM2, HEY1, HEY2, HIBADH, HIBCH, HIF3A, HIGD1A, HIGD2A, HIPK2, HMCN1, HMGB3, HMGCR, HMGCS1, HMGCS2, HMGN3, HOMER3, HOOK3, HOXA7, HPDL, HR, HS2ST1, HS3ST1, HSD17B10, HSD17B11, HSD17B12, HSD17B14, HSD17B7, HSD17B8, HSDL2, HSPA12A, HSPA2, HSPA4L, HUNK, HUS1, HYCC1, IAH1, ID3, ID4, IDH1, IDH3A, IDI1, IFI27, IFT122, IFT22, IFT57, IFT74, IFT80, IGDCC3, IGF1R, IGF2BP3, IGLON5, IGSF11, IGSF21, IGSF3, IKZF2, IL17RB, IL17RC, IL18, IL1RAP, IL1RAPL1, IL25, IMPA1, INCA1, INF2, INKA1, INKA2, INPP1, INPP5F, INSC, INSIG1, INSL6, INSYN2B, IQCC, IQGAP2, IQSEC1, IRAK1BP1, ITFG1, ITGA2, ITGA7, ITGAE, ITGAV, ITGB3, ITGB4, ITGB8, ITIH5, ITPA, ITPK1, ITPR3, ITPRID2, ITSN1, IYD, IZUMO4, JAG1, JAM3, JKAMP, JMJD8, JMY, JOSD2, JPH4, JTB, KANK1, KANSL1L, KAT2B, KATNAL2, KAZALD1, KBTBD8, KCNA1, KCNA2, KCNA6, KCNC3, KCNE5, KCNH2, KCNH8, KCNIP3, KCNJ10, KCNJ16, KCNMB4, KCNN1, KCNN2, KCNN4, KCTD1, KCTD14, KCTD5, KCTD7, KIF13A, KIF19, KIF1A, KIF1B, KIF21A, KIF3A, KIF5C, KIF7, KIFC2, KIRREL1, KISS1R, KIT, KLC3, KLF13, KLHDC1, KLHL13, KLHL5, KLHL8, KLK13, KLK8, KRT10, KRT28, KSR1, KYAT1, L1CAM, LAMA4, LAMB1, LAPTM4B, LAYN, LCAT, LCMT1, LDHB, LDHD, LDLR, LEKR1, LENG8, LGI1, LGI3, LGI4, LGR4, LGR5, LHCGR, LHFPL2, LHFPL6, LHPP, LIMCH1, LIN52, LIPT2, LIX1, LLGL1, LMBR1L, LMBRD1, LMF1, LMO1, LMTK1, LMX1B, LPAR1, LPAR3, LPAR4, LRAT, LRCH3, LRFN4, LRP11, LRP2, LRRC4, LRRC4B, LRRC4C, LRRC52, LRRC57, LRRC73, LRRC75B, LRRC8D, LRRN2, LRRN3, LRRTM1, LRRTM3, LRRTM4, LSAMP, LSS, LTBP2, LURAP1, LURAP1L, LUZP2, LY6G6D, LY6G6F, LYRM4, LYSMD1, LYSMD2, LZIC, MACROD1, MACROD2, MAGEH1, MAL, MAMLD1, MANBAL, MANEA, MANEAL, MAP1A, MAP1B, MAP3K4, MAP4, MAP4K4, MAP4K5, MAP9, MAPK3, MAPK4, MAPK8IP1, MAPRE2, MAPRE3, MAPT, MATN2, MATN4, MB21D2, MBLAC2, MBOAT2, MCAM, MCCC1, MCEE, MCRIP2, MDGA2, ME1, MED31, MEGF10, MEGF11, MEGF9, MEN1, MEST, MET, METAP1D, METRN, METTL24, METTL27, METTL9, MEX3A, MFAP3L, MGARP, MGAT3, MGLL, MGME1, MGST1, MICAL1, MICAL3, MICALL2, MID1IP1, MID2, MIF, MIGA1, MINDY2, MINDY3, MINK1, MKRN3, MKX, MLC1, MLF2, MLST8, MMAB, MMACHC, MMD2, MMGT1, MMP15, MMP17, MMP28, MOCOS, MOCS2, MOK, MORN1, MORN2, MORN4, MPC1, MPC2, MPDZ, MPHOSPH9, MPV17, MPV17L, MRGPRE, MRGPRF, MRM1, MRO, MRPL13, MRPL41, MRPL48, MRPL51, MRPL58, MRPS18A, MRPS28, MRPS33, MSANTD4, MSI1, MSI2, MSMO1, MT-ATP6, MT-CO1, MT-CO2, MT-CO3, MT-ND1, MT-ND2, MT-ND3, MT-ND4, MT-ND5, MTBP, MTCH1, MTCL1, MTCL3, MTFP1, MTMR10, MTSS2, MUS81, MUSK, MVB12B, MVD, MVK, MXI1, MYEF2, MYH10, MYH14, MYL6B, MYO10, MYO16, MYO18A, MYO6, MYOM3, MYRF, MZF1, NABP2, NACC2, NANOS3, NAPEPLD, NAPRT, NAT14, NAT8, NAV2, NAV3, NAXD, NCALD, NCAM1, NCAM2, NCAN, NCDN, NCKAP1, NCKAP5, NDE1, NDFIP2, NDNF, NDP, NDRG1, NDRG2, NDST1, NDUFB4, NECAB1, NECTIN1, NEGR1, NEK1, NEK4, NEK8, NETO2, NEURL4, NF1, NFE2L3, NFIA, NFIC, NFS1, NGRN, NHERF1, NHLRC1, NIBAN1, NID2, NIPA1, NIPSNAP2, NKAIN2, NKAIN4, NLGN1, NLGN3, NMB, NMT2, NOL3, NOL4L, NOTCH1, NPAS3, NPB, NPC1, NPDC1, NPHP3, NPY, NR1I4, NR2F1, NR6A1, NRARP, NRCAM, NRN1, NSDHL, NSMCE1, NSMF, NT5C3B, NT5DC3, NTN3, NTN5, NTNG1, NTRK2, NUDT10, NUDT11, NUDT12, NUDT19, NUDT2, NUDT3, NUDT7, NUDT9, NUMB, NUPR2, NWD1, NXT2, NYAP1, OAF, OAT, OLFM2, OLFML1, OLFML2A, OLFML2B, OMG, OPLAH, OSBPL1A, OSBPL7, OSGIN2, OTOR, OTUD6B, OXA1L, OXTR, P2RX7, P2RY12, P3H4, P4HA3, P4HTM, PACRG, PACSIN3, PAG1, PAIP2B, PALS1, PANK1, PANK3, PANX1, PAPLN, PAPSS1, PAQR4, PAQR6, PAQR8, PARD3, PARD3B, PARD6A, PARD6B, PARD6G, PARP16, PBX4, PCBP4, PCCB, PCDH10, PCDH11X, PCDH7, PCDH8, PCDH9, PCDHA10, PCDHB10, PCDHB12, PCDHB3, PCDHB4, PCDHB5, PCDHB7, PCDHB9, PCDHGA12, PCLO, PCNP, PCSK4, PCSK5, PCYOX1L, PCYT1B, PCYT2, PDE10A, PDE1A, PDE7B, PDGFC, PDHX, PDK2, PDK4, PDLIM4, PDPN, PDZD2, PDZD8, PDZRN4, PEBP1, PEG10, PELI2, PERM1, PEX11A, PEX2, PEX5L, PFDN1, PFKFB2, PFKM, PFN2, PGAP4, PGK1, PGP, PHACTR1, PHGDH, PHKA1, PHLDA2, PHLDB1, PHLPP1, PHPT1, PHYH, PHYHIPL, PICK1, PIGP, PIK3C2B, PIK3IP1, PIK3R1, PIP4P2, PIPOX, PISD, PITHD1, PIWIL1, PKDREJ, PKIA, PKP2, PLA2G6, PLAAT3, PLCB4, PLCD4, PLCE1, PLCH1, PLD2, PLD6, PLEKHA4, PLEKHA5, PLEKHB1, PLIN1, PLIN3, PLP1, PLPP2, PLS1, PLSCR2, PLSCR4, PLXDC2, PLXNA3, PLXNB1, PLXNB3, PM20D1, PMEL, PMEPA1, PMM1, PMVK, PNMA8B, PNPLA3, POC1A, POLD2, POLE2, POLR2F, POLR2I, POLR3H, POMGNT2, POMK, POMT2, PON2, POP4, PORCN, POSTN, POU3F1, POU3F2, POU3F4, PPARA, PPARGC1A, PPDPF, PPFIBP1, PPP1R14C, PPP1R16A, PPP1R1B, PPP1R26, PPP1R35, PPP1R3F, PPP1R9A, PPP2R2A, PPP2R2B, PPP2R3A, PPP2R5B, PPP4R4, PRDM16, PRDM5, PRDX2, PRDX6, PRELID3A, PREX2, PRIMA1, PRKAG3, PRKCE, PRKCQ, PRKD1, PRKN, PRNP, PROCA1, PRODH, PROM2, PRPF19, PRR3, PRR5, PRR7, PRRG4, PRSS12, PRSS35, PRXL2A, PSAT1, PSIP1, PSMB2, PSMC3IP, PSPH, PTBP2, PTGES2, PTGFRN, PTK2, PTN, PTOV1, PTPMT1, PTPN12, PTPN13, PTPN21, PTPN3, PTPN4, PTPRF, PTPRS, PTPRT, PTPRZ1, PURG, PXDC1, PXDN, PXMP2, PXMP4, PXN, PXYLP1, PYGO1, PYURF, QKI, QTMAN, RAB10, RAB13, RAB26, RAB2B, RAB31, RAB33B, RAB34, RAB36, RAB38, RAB39B, RAB3B, RAB3D, RAB3IP, RAB5A, RAB6A, RAB9A, RAB9B, RABGAP1, RABGGTA, RALGDS, RALGPS1, RAP1GAP, RAPGEF5, RARA, RARB, RARRES2, RASA2, RASA3, RASGEF1C, RASSF10, RASSF8, RBBP9, RBM46, RBMS3, RBMX, RBPJL, RCC2, RCN1, RDH11, RDH5, REEP6, REPIN1, RETREG1, RFLNA, RFTN2, RGCC, RGL1, RGL3, RHBDD2, RHBDF1, RHBDF2, RHOBTB3, RHOC, RHPN1, RIC3, RIF1, RIMKLB, RIMS2, RIPK4, RITA1, RLBP1, RMDN3, RND2, RND3, RNF13, RNF157, RNF208, RNF215, RNF24, RNF5, RO60, ROM1, RPE, RPP25L, RPRD1A, RRAGB, RSPH9, RSPO1, RTKN, RTL6, RUNDC3A, RWDD3, RXRG, S100A1, S100A16, S100A2, S100A3, S100A4, S100A6, S100B, S1PR3, SACK1F, SAG, SALL2, SAMD4A, SAMD5, SAR1B, SARAF, SAT2, SATB1, SC5D, SCAMP5, SCARB2, SCCPDH, SCD, SCD5, SCG3, SCG5, SCHIP1, SCN3B, SCN7A, SCN8A, SCP2, SCRG1, SCRN1, SCRN2, SDC3, SDC4, SDK1, SDK2, SEC14L2, SEC62, SELENOK, SEMA3B, SEMA3C, SEMA3E, SEMA3G, SEMA4B, SEMA6A, SERINC5, SERPINB5, SERPINE2, SERTAD2, SETBP1, SETD6, SETD7, SF3A1, SFRP1, SFRP5, SFXN1, SFXN5, SGCB, SGCD, SGCE, SGSM3, SH2D4A, SH3BP5, SH3D19, SH3KBP1, SH3PXD2A, SH3PXD2B, SH3TC2, SHANK2, SHC3, SHC4, SHD, SHF, SHISA2, SHISA4, SHISA7, SHPK, SHROOM2, SHROOM3, SIGLEC5, SIL1, SIPA1L2, SIRT2, SIRT3, SIRT4, SIRT5, SKIDA1, SLAIN1, SLC12A2, SLC12A4, SLC13A5, SLC18B1, SLC1A2, SLC1A4, SLC1A5, SLC22A17, SLC22A23, SLC22A4, SLC24A2, SLC25A1, SLC25A10, SLC25A13, SLC25A14, SLC25A15, SLC25A16, SLC25A18, SLC25A23, SLC25A27, SLC25A34, SLC25A42, SLC25A51, SLC27A1, SLC29A2, SLC31A2, SLC33A2, SLC35A2, SLC35A5, SLC35B2, SLC35E3, SLC35E4, SLC35F1, SLC35G2, SLC37A4, SLC39A1, SLC39A6, SLC43A3, SLC44A1, SLC44A2, SLC46A1, SLC49A4, SLC4A2, SLC4A4, SLC68A1, SLC6A1, SLC6A11, SLC6A8, SLC7A2, SLC9D1, SLCO3A1, SLITRK1, SLITRK2, SLITRK5, SMARCD1, SMC5, SMCO3, SMG5, SMOC1, SMOX, SMPD2, SMPDL3A, SMTNL2, SNAPIN, SNCA, SNCG, SNTA1, SNTB1, SNX1, SNX10, SNX15, SNX16, SNX22, SNX27, SNX32, SOCS7, SOD3, SORBS1, SORCS1, SORCS2, SORT1, SOSTDC1, SOX10, SOX2, SOX3, SOX4, SOX5, SOX6, SPACA6, SPARC, SPATA13, SPATA9, SPATS2L, SPCS1, SPDYA, SPEG, SPHK1, SPIDR, SPINK2, SPIRE1, SPIRE2, SPON1, SPPL2B, SPSB2, SPSB4, SPTBN1, SQLE, SRC, SRCIN1, SRD5A1, SREBF1, SREBF2, SRGAP1, SRGAP3, SRPK3, SRR, SS18, SSBP2, SSH1, SSPN, ST3GAL4, STAC2, STAM, STARD10, STARD13, STARD3, STARD3NL, STARD4, STBD1, STIM2, STK32A, STMN1, STON2, STOX2, STX18, STX7, SUCLG2, SV2B, SV2C, SVIP, SWSAP1, SYNE2, SYNGR1, SYP, SYPL2, SYT11, SYT3, SYTL3, SZT2, TAB2, TACC2, TACR2, TAF1, TAF13, TAFA1, TAFA5, TANC2, TAX1BP3, TBC1D10A, TBC1D12, TBC1D19, TBC1D7, TBL2, TC2N, TCAF1, TCAIM, TCEAL3, TCEAL5, TCEAL8, TCF12, TCF24, TCF7L1, TCF7L2, TDRKH, TEAD1, TECPR1, TECR, TEKT5, TELO2, TENM3, TET1, TEX2, TEX264, TEX9, TFAP2A, TGFBR3, TGIF2, THEM4, THRA, THTPA, TIMM10, TIMP3, TKT, TLCD1, TLCD4, TLE3, TLE4, TLL2, TLN2, TLR3, TM7SF2, TM7SF3, TMC6, TMC7, TMEFF1, TMEM101, TMEM107, TMEM117, TMEM121, TMEM132A, TMEM138, TMEM139, TMEM14A, TMEM161A, TMEM17, TMEM184C, TMEM191C, TMEM198, TMEM202, TMEM205, TMEM208, TMEM209, TMEM229A, TMEM237, TMEM245, TMEM256, TMEM278, TMEM33, TMEM38A, TMEM40, TMEM41B, TMEM47, TMEM53, TMEM62, TMEM63B, TMEM64, TMEM97, TMEM98, TMEM9B, TMOD2, TMPRSS5, TMTC2, TMX2, TNC, TNFRSF12A, TNIK, TNS3, TOM1L1, TOM1L2, TOP1MT, TOP2B, TOX, TPI1, TRAPPC2, TRIM13, TRIM2, TRIM32, TRIM35, TRIM62, TRIM7, TRIM9, TRIO, TRPM3, TRPT1, TSC22D4, TSEN15, TSPAN14, TSPAN15, TSPAN18, TSPAN3, TSPAN6, TSPAN7, TST, TTC12, TTC23, TTC38, TTYH1, TTYH2, TUBA1A, TUBB4A, TULP2, TUSC2, TVP23A, TVP23B, TWF1, TXNDC12, TXNDC15, TXNDC16, TYRO3, TYRP1, UBA3, UBA7, UBE2E3, UBE2QL1, UCN2, UGDH, UNC79, UNC80, UPP1, UQCC2, UQCR11, USH1G, USP22, USP32, USP51, VAMP1, VANGL2, VASH1, VCL, VEGFA, VGLL3, VGLL4, VIM, VLDLR, VPS25, VPS37B, VPS37C, VPS41, VPS45, VSTM2B, VTA1, VWA1, VWA8, VWC2, WASF1, WDFY1, WDPCP, WDR13, WDR17, WDR31, WDR35, WDR47, WDR54, WDR83, WFDC13, WHRN, WIPI1, WIZ, WNK2, WNT6, WRAP53, WWOX, XRCC4, XRCC5, YAE1, YIPF2, YWHAE, ZBTB12, ZBTB38, ZBTB41, ZBTB5, ZC3H14, ZC3H7B, ZC4H2, ZCCHC18, ZCCHC24, ZCCHC3, ZCWPW1, ZDBF2, ZDHHC1, ZDHHC2, ZEB2, ZFAND6, ZFHX4, ZFP1, ZFP2, ZFP30, ZFP37, ZFPM2, ZFTRAF1, ZFYVE21, ZHX2, ZKSCAN1, ZMAT1, ZMYND8, ZNF219, ZNF276, ZNF638, ZSCAN2, ZSCAN20, ZSCAN21, ZSWIM5, ZZZ3
